Source: Rummagene, which extracts columns of genes from supplementary tables. Genes are given as human symbols even where the study used another organism, and not in the table's order.

Genes (792): AARS1, ABCD4, ACAT2, ACIN1, ACLY, ACO2, ACOX1, ACSL5, ACSS3, ACTG1, ADAM10, ADAM17, ADNP, ADO, ADSL, AFDN, AGAP1, AGPAT5, AIFM2, AK3, AK4, AKIRIN1, ALDH6A1, ALKBH3, AMD1, ANKRD40, ANP32A, ANP32E, ANXA4, AP2B1, APPBP2, APTX, ARCN1, ARHGAP18, ARID3A, ARL6IP1, ARL6IP5, ARL8B, ARLN, ARMC1, ARMCX3, ARPC2, AS3MT, ASB1, ASB3, ASPHD1, ASRGL1, ASXL2, ATG101, ATP1B1, ATP1B3, ATP5IF1, ATP5MC2, ATP5MC3, ATP6AP2, ATP6V0C, ATP6V1A, ATP6V1E1, ATP7B, ATXN2, AURKAIP1, B2M, B3GNT2, BAG2, BCL9L, BCLAF1, BECN1, BFAR, BID, BLCAP, BLVRA, BPTF, BRD4, BRI3BP, BSG, C11orf58, C1QBP, C6orf62, C8orf33, C9orf78, CACUL1, CALD1, CALM1, CALU, CAMK2G, CAND1, CAP1, CAPRIN1, CAPZA1, CAVIN1, CBX3, CCAR1, CCDC47, CCDC90B, CCND1, CCNI, CCNK, CCNY, CCNYL1, CCT6A, CDCA7, CDIP1, CDK1, CDK12, CDK16, CDK9, CDS2, CEBPZ, CENPB, CENPF, CHD4, CHEK2, CHKA, CHMP4A, CISD2, CLINT1, CMIP, CMPK1, COA7, COBLL1, COG8, COL9A3, COMMD1, COPE, COX6C, CPE, CPPED1, CPSF6, CRIM1, CRTAP, CSDE1, CSE1L, CSNK1E, CSTF2, CTDSP2, CTDSPL, CTNNA1, CTNNAL1, CTNNBIP1, CTSB, CTSC, CUL1, CUL5, D2HGDH, DAZAP1, DCTN5, DDI2, DDOST, DDT, DDX21, DDX5, DEDD, DENND5B, DGAT2, DHX33, DHX36, DHX9, DIABLO, DICER1, DLG1, DLK1, DNAJA3, DNAJC3, DNM1L, DNPEP, DONSON, DOT1L, DPH3, DPP4, DUT, DYNC1I2, E2F1, EBAG9, EEF1G, EHHADH, EIF1AX, EIF2AK4, EIF2B3, EIF2S1, EIF2S2, EIF3A, EIF3E, EIF4A1, EIF4E2, EIF4G1, EIF5A, ELOVL5, ELP1, EMC8, ENAH, ENC1, EPC1, EPDR1, ERGIC3, ERO1A, ESF1, ESRP2, EWSR1, EXOSC6, FADS1, FAM107B, FAM120A, FAM216A, FAM3B, FAM3C, FAM43A, FARSB, FASTKD2, FASTKD4, FBXL20, FBXO21, FBXO33, FBXO9, FDFT1, FEN1, FIBP, FMC1-LUC7L2, FOSL2, FOXA1, FOXA2, FOXO3, FOXP1, FUCA2, FXR1, GABARAP, GADD45A, GALNT1, GATAD1, GBP2, GCLC, GCLM, GGH, GK, GLDC, GLRX5, GM2A, GNA11, GNA12, GNA13, GNAQ, GNB1, GNG4, GNPNAT1, GOLGA7, GORASP2, GOSR1, GPATCH4, GPD1, GPN2, GPR107, GSK3B, GSTZ1, GTF2H3, GTF3C3, GTF3C4, GTPBP4, GXYLT1, H3-3A, H3-3B, HACD3, HAPSTR1, HAT1, HELLS, HEXIM1, HIPK2, HK2, HLF, HMGA1, HMGB1, HMGN1, HMGN4, HNRNPA2B1, HNRNPAB, HNRNPD, HNRNPDL, HNRNPH3, HNRNPM, HNRNPUL1, HSBP1, HSD17B12, HSPA13, HSPA9, HSPBP1, HSPD1, ICAM1, ICMT, ID1, ID2, IER3IP1, IGBP1, IGDCC3, IGF2BP1, IGF2BP2, IGF2BP3, ILF2, ILRUN, IMMT, IMPA1, INSR, INTS13, IPO5, IPO7, IREB2, ISCA2, ISG20L2, IST1, ITGA1, ITPR2, JARID2, JUN, JUND, KCTD3, KCTD5, KCTD9, KHSRP, KIAA1143, KIF18B, KIF1C, KLF6, KLHL23, KLHL36, KMT5B, KNOP1, KPNA6, KPNB1, KRR1, KRT10, LAP3, LARP1, LARS1, LBR, LDHA, LEPROT, LETM1, LGALS3BP, LGR4, LMO4, LOXL4, LRIF1, LRRC58, LRRFIP2, LSM3, LSM4, LSM5, LTA4H, LUC7L2, LUC7L3, LYPLA1, MACROH2A1, MAD2L1BP, MAP1B, MAP3K2, MAP4K4, MAPK1IP1L, MAPKAP1, MAPRE1, MARCHF6, MARVELD2, MAT2A, MAZ, MBNL3, MCFD2, MCL1, MCM4, MDH2, MDM2, MEMO1, METTL16, METTL9, MIEF1, MIMS2, MKI67, MLEC, MMADHC, MPV17L, MRGBP, MRPL1, MRPL30, MRPL42, MRPL47, MRPS15, MRPS17, MRPS18C, MRPS25, MRPS35, MRTO4, MSX1, MTDH, MTMR12, MXI1, MYH9, MYO1C, NAA50, NAP1L1, NAT10, NAXE, NCAPG2, NDE1, NDUFS1, NDUFV3, NEDD1, NEDD4L, NET1, NFIC, NFKBIA, NFYC, NGRN, NID1, NIP7, NKD1, NMT1, NMT2, NOL4L, NOL9, NOLC1, NPAS2, NPC1, NPEPPS, NR2F1, NSA2, NSMF, NT5C2, NT5C3B, NUCKS1, NUDT21, NUP37, OAZ2, OGFOD3, OGT, ONECUT2, OPA1, ORAI3, OSBPL9, P4HA1, PA2G4, PAK2, PARP1, PAWR, PCGF5, PCM1, PCNA, PCYOX1, PCYT2, PDAP1, PDF, PDPK1, PDXK, PDXP, PEDS1-UBE2V1, PEG3, PERP, PFDN2, PFN2, PGAM1, PGAP6, PGD, PGM1, PHF23, PHLDA1, PHYH, PHYHIPL, PICALM, PIEZO2, PIGS, PIGX, PIK3C2A, PITPNA, PKM, PLAC8, PLEKHA1, PLOD2, PLPP3, PLRG1, PLS3, PNN, PNO1, POFUT1, POFUT4, POLR2C, POLR2D, POLR3B, POLR3K, POR, PPIC, PPIG, PPIL4, PPP1R14B, PPP2CA, PPP2R1A, PPP2R5E, PPP3CA, PPP6R2, PPRC1, PRELID1, PRKAA2, PRKAB2, PRKAR1B, PRKAR2A, PRKRA, PRORP, PRPF4, PRPF40A, PRXL2A, PSAP, PSAT1, PSD4, PSMA1, PSMB2, PSMC4, PSMD12, PSMD7, PSMG1, PTBP1, PTGES3, PTMA, PTP4A2, PUM2, PURA, PYCR2, QKI, QPRT, RAB11B, RAB14, RAB1A, RAB3GAP1, RAB4A, RAB5IF, RABGGTB, RAD1, RAD23A, RAD23B, RAN, RANBP1, RAP1A, RB1CC1, RBBP6, RBM15, RBM3, RBM33, RBM8A, RDH11, RDH13, REEP3, REEP6, RER1, RETREG2, RETSAT, REV1, RGP1, RHNO1, RHOU, RMND1, RMND5A, RNF44, RNF5, ROCK2, ROMO1, RPAIN, RPL13A, RPL22L1, RPL24, RPL36, RPL37A, RPL5, RPL7L1, RPN1, RPN2, RPS16, RPS6KA3, RPUSD4, RRBP1, RRM1, RRP1, RSL24D1, RTCB, RTF1, RTKN, RTN4, RYBP, S100A6, SAE1, SAMD4B, SAR1B, SART3, SASH1, SCAF8, SCARB2, SCD, SCP2, SDC2, SDHC, SEC11A, SEC63, SEL1L, SELENOP, SEMA4G, SEPHS1, SERBP1, SERPINA1, SERPINB1, SESN2, SESTD1, SET, SFT2D1, SFXN1, SH3GLB1, SHISA5, SHMT2, SIRT5, SKP1, SKP2, SLC12A4, SLC16A1, SLC1A4, SLC25A1, SLC25A13, SLC25A33, SLC25A37, SLC29A4, SLC2A1, SLC2A6, SLC35D1, SLC35E3, SLC38A1, SLC39A6, SLC4A2, SLC66A2, SLC67A2, SLC6A11, SLC7A1, SLF2, SMARCA1, SMG7, SMIM12, SNF8, SNRNP40, SNRPD3, SNX3, SNX5, SOD1, SOD2, SORL1, SORT1, SOS1, SOX9, SPC25, SPCS3, SPIN1, SPOP, SPPL2B, SPRYD4, SPTLC3, SRP54, SRPRB, SRRM1, SRSF1, SRSF2, SRSF4, SSR1, ST13, ST3GAL1, STARD7, STK24, STK25, STRAP, STX16, STX6, STX7, STXBP6, SUGT1, SUPT16H, SUPT6H, SUZ12, SYNJ2, TACC1, TBC1D22A, TBC1D4, TBL1X, TBX3, TCEA3, TCEAL8, TCF7L2, TENT4B, TERF2IP, TEX2, TFPI, TGFBR2, TGFBR3, TGIF2, THUMPD1, TIMCC, TIMM10, TIMM8A, TM4SF1, TMCC1, TMED2, TMEM101, TMEM140, TMEM14C, TMEM167A, TMEM18, TMEM223, TMEM45B, TMSB10, TMX3, TNFAIP3, TNPO1, TNPO2, TOMM20, TP53INP1, TPM4, TRA2B, TRAF7, TRIM24, TRIM25, TRIM71, TSPAN14, TSPAN6, TSR2, TTLL4, TUBA1B, TUBB, TUBGCP2, TYMS, TYW3, U2SURP, UBE2F, UBE2J2, UBE2V1, UBE2Z, UBE3A, UBFD1, UFM1, UGT2B10, UNC50, UPF1, URB1, URM1, USP13, USP14, USP24, USP31, USP47, USP7, UTP11, VAMP2, VAV2, VAV3, VCL, VDAC1, VDAC3, VEGFA, VEZF1, VHL, VKORC1L1, VMP1, VPS54, VSNL1, WAC, WDFY2, WDR26, WDR82, WIPI2, WNK1, WWTR1, XRCC5, YBX1, YIPF4, YIPF5, YTHDF2, YWHAB, YWHAG, YWHAQ, YWHAZ, YY1, ZC3H11A, ZDHHC7, ZFP91, ZMAT3, ZMYND8, ZNF106, ZNF12, ZNF24, ZNF362, ZNF460, ZNF512B, ZNF550, ZNF581, ZNF721, ZNRF1, ZNRF3, ZZEF1
Column: 41598_2025_7569_MOESM2_ESM.xlsx-2025-5-20_NewSupplementalFigure-Gene

Genes (692): A2M, ABCG2, ABHD12, ABLIM3, ACTA1, ADA, ADAMTS13, ADAMTS6, ADCY9, ADH4, AGPAT2, AGT, AGTR1, AHR, AIF1, AIRIM, AKR1B1, AKR1B10, AKR1D1, ALDH1A1, ALDH1L1, AMACR, ANG, ANGPTL2, ANK2, ANKRD1, ANKRD16, ANLN, ANXA2R, AP1M2, APOL1, APOL2, APOL3, APOL6, AQP3, AQP8, ARFGAP3, ARHGAP11A, ARHGAP26, ARHGEF10L, ARHGEF39, ASB9, ASF1B, ASPM, ASPNAT, ATAD2, ATG9B, ATP10D, ATP11A, AUNIP, AURKA, AURKB, AVPI1, AXL, B3GNT3, BAAT, BAHCC1, BAMBI, BARD1, BCAS1, BCS1L, BHMT, BICC1, BIRC5, BOLA3, BRCA1, BRCA2, BRIP1, BUB1, BUB1B, C17orf67, C1QTNF3, C1R, C1RL, C1S, C2, C21orf58, C3, C4BPA, C4orf46, C5, C8A, C8B, CA14, CASP4, CCDC134, CCDC15, CCDC150, CCDC34, CCL20, CCNA2, CCNB1, CCNB2, CCNF, CCPG1, CCR10, CD19, CD24, CD9, CDC20, CDC25A, CDC25C, CDC45, CDC6, CDCA2, CDCA3, CDCA5, CDCA7, CDCA8, CDK1, CDK11B, CDK2, CDKN2C, CDKN3, CDT1, CEBPD, CEMIP, CENPA, CENPE, CENPF, CENPH, CENPI, CENPK, CENPM, CENPN, CENPQ, CENPU, CENPW, CEP112, CEP135, CEP152, CEP192, CEP55, CES1, CES3, CFI, CGNL1, CHAF1A, CHAF1B, CHEK1, CHTF18, CIDEC, CIP2A, CISH, CIT, CKAP2L, CKB, CKS1B, CKS2, CLCN5, CLDN11, CLDN2, CLIP2, CLMN, CLSPN, CMSS1, CNN2, CNTNAP1, CNTNAP3, CNTNAP3B, COQ3, CP, CPLX1, CPLX2, CPN1, CPT1A, CRACD, CRIP2, CSF3R, CSGALNACT1, CSNK2A3, CSRP1, CTHRC1, CTXND1, CXCL2, CYB561, CYP19A1, CYP24A1, CYP2S1, CYP4F12, CYP7A1, DAB2, DBF4, DCK, DCLRE1B, DDIAS, DEPDC1, DGAT1, DGAT2, DHFR, DHRS11, DIAPH3, DLG5, DLGAP5, DLX2, DNAJB9, DNAJC12, DNMT3B, DSN1, DTL, DTX3L, DTYMK, DUT, E2F2, E2F7, E2F8, EBF4, ECT2, EFCAB11, EFNA1, ELF3, EPO, ERCC6L, ERP27, ERRFI1, ESAM, ESCO2, ESPL1, ETFBKMT, ETV6, EXO1, EXOSC9, EXT1, EZH2, FAAP24, FABP1, FADS2, FADS3, FAM111B, FAM135A, FAM13A, FAM161A, FAM169A, FAM177B, FAM20A, FAM222A, FANCA, FANCD2, FANCG, FANCI, FBLN5, FBXO32, FBXO43, FBXO5, FEM1A, FETUB, FGA, FGB, FGG, FGL1, FHIP1A, FICD, FIGNL1, FILIP1L, FLRT3, FMNL2, FOS, FRMD4B, FSCN1, FYN, FZD9, GABRE, GADD45B, GALNT2, GBP1, GBP2, GINS1, GINS2, GINS3, GK, GPAT3, GPD1, GPR119, GSTA1, GTSE1, GXYLT2, H2AX, H2AZ1, H2BC15, H4C3, HAAO, HAMP, HCAR1, HELLS, HID1, HIVEP2, HJURP, HLTF, HMGB2, HMMR, HMOX1, HP, HPR, HPS3, HPX, HS3ST5, HSPA1B, ICAM1, ID3, IER5L, IFITM2, IFITM3, IFNGR1, IFT46, IFT56, IGFBP1, IGFBP3, IGFLR1, IGSF23, IL17RC, IL18, IL1R1, IL1R2, IL34, IL4R, INCENP, IQGAP3, IRF2BPL, IRF5, IRX3, ISM2, ITGA1, ITGA10, ITGB3BP, ITIH3, ITIH5, ITPKA, ITPR1, JAK3, JUNB, KANK2, KCNE3, KCNJ10, KCNMB4, KHSRP, KIF11, KIF13B, KIF14, KIF15, KIF18A, KIF18B, KIF20A, KIF20B, KIF22, KIF23, KIF2C, KIF4A, KIFC1, KNSTRN, KNTC1, KPNA2, KRTAP3-1, LAD1, LBX2, LCN15, LDAF1, LFNG, LGALS2, LGALS3, LGMN, LIMK2, LIN9, LMNB1, LNP1, LOX, LRG1, LRP10, LRR1, LRRCC1, LY96, LZTS2, MAB21L3, MAD2L1, MAN2C1, MANF, MAP7D2, MATN3, MBL2, MBOAT1, MCHR1, MCM10, MCM4, MCM5, MCM6, MCM7, MCM8, MCOLN1, MELK, MEP1A, MFSD12, MGAT4A, MGME1, MINDY1, MIS18A, MIS18BP1, MISP, MIXL1, MKI67, MMS22L, MOB3C, MOGAT2, MPZ, MSRB3, MT1E, MT2A, MTARC2, MTFR2, MTIF3, MYBL2, MYO18A, MYOM1, MYT1, NCAPD2, NCAPG, NCAPG2, NCAPH, NCAPH2, NCMAP, NDC80, NDOR1, NECTIN2, NEIL3, NEK10, NEK2, NEMP1, NES, NEURL1B, NIPAL1, NKD1, NMI, NOP58, NOS3, NQO1, NR1H4, NR1I2, NRP1, NUAK1, NUDT1, NUF2, OAS1, ONECUT1, ORC1, ORC3, ORC6, ORM1, ORM2, OSMR, OSR2, OSTCP2, OTUB2, OXTR, PA2G4, PARD6B, PARP9, PARPBP, PASK, PBK, PC, PCBP4, PCLAF, PCNA, PCYT1B, PDE11A, PDGFA, PDGFRB, PGC, PGP, PHF19, PHYHD1, PIF1, PIM1, PIMREG, PIR, PKD1, PKN3, PLA2G12B, PLAAT3, PLEKHF1, PLK1, PLK4, PLOD2, PLS3, PLSCR1, PLSCR4, PLXNA2, POC1A, PODXL, POLA1, POLA2, POLD3, POLE, POLQ, POM121, PPFIA3, PRADC1, PRC1, PRIM1, PRLR, PROM1, PROS1, PRR11, PSKH1, PSRC1, PTTG1, PXYLP1, QSOX1, RAB15, RAB27A, RAB3IL1, RACGAP1, RAD18, RAD51, RAD51AP1, RALGAPA2, RASL10B, RASSF5, RBBP8, RBL1, RBM8A, RBMS2, RBP5, RCN1, RDH12, RECQL4, RFC3, RFC4, RFC5, RFLNB, RGCC, RGS3, RHEBL1, RHEX, RHOQ, RIPOR2, RMI2, RNF125, RNF144B, RNF25, RPA1, RPA3, RRM1, RRM2, RSRP1, RTKN2, RUMY4, S100A14, S100A4, SACK1D, SAPCD2, SEMA4B, SERPINA1, SERPINA6, SERPINA7, SERPING1, SETD9, SGO1, SGO2, SH2D3A, SH3YL1, SHCBP1, SKA1, SKA3, SKIDA1, SLBP, SLC16A4, SLC16A6, SLC17A1, SLC17A2, SLC19A3, SLC26A3, SLC27A2, SLC2A1, SLC2A14, SLC2A3, SLC38A5, SLC51A, SLC5A11, SLC6A14, SLC6A4, SLCO4A1, SLF1, SMAD7, SMC2, SMC4, SMIM24, SNX18, SOAT2, SOD2, SOWAHA, SPAG5, SPARC, SPC24, SPC25, SPDL1, SPIDR, SPOCK2, SPON2, SPP1, SPRING1, SQOR, SRCAP, STIL, STING1, STMN1, SULT1C2, SUSD6, SYN3, TACC1, TACC3, TAMALIN, TARS2, TAT, TBX10, TCF19, TCP11L2, TEDC2, TET1, TGFB3, TGFBR3, TGM2, THBS1, TIMELESS, TINAGL1, TIPIN, TK1, TKFC, TLCD2, TM4SF1, TMEM144, TMEM160, TMEM164, TMEM231, TMEM45B, TMEM74B, TMEM97, TMPO, TMPRSS3, TNFRSF21, TNFSF10, TNFSF14, TNNC1, TNNT1, TOP2A, TP73, TPX2, TRIM21, TRIM50, TROAP, TRPC1, TTK, TUBB2A, TUBB2B, TXNDC16, TXNRD1, UACA, UBE2C, UBE2L6, UBE2T, UCP2, UGT2B4, UHRF1, UNC5CL, UNG, UPK3A, UQCC3, USP18, VPS37D, VRK1, VSNL1, VWA5A, WDHD1, WDR73, WHR1, XBP1, XRCC2, ZBTB39, ZC3H12D, ZC3H6, ZNF100, ZNF101, ZNF19, ZNF217, ZNF367, ZNF385B, ZNF519, ZNF611, ZNF684, ZNF714, ZNF773, ZNF799, ZNG1F, ZWINT
Column: 41598_2025_7569_MOESM3_ESM.xlsx-2025-5-20_NewSupplementalFigure-Gene

Paper: PMC12222872
